Source: Rummagene, which extracts columns of genes from supplementary tables. Genes are given as human symbols even where the study used another organism, and not in the table's order.

Genes (26): F8, HNF4A, CYP3A4, APOC3, UGT1A1, CYP2A6, SERPINA1, CYP2B6, KRT7, CYP2E1, PROM1, APOA1, CYP2D6, EPCAM, LGR5, AFP, GSTA1, SOX9, CYP1A2, TTR, UGT2B7, KRT19, CFTR, GAPDH, ALB, FAH
Column: CPR-56-e13467-s001.docx-0-Gene
Caption: data were performed with at least three repeats. Primer sequences are listed in Table **S1**  Figure S1. Preparation of lentivirus plasmid and animal model. (A) F8 and F9 gene expression were analysed by ProliHHs RNA‐seq data. primary human hepatocytes (PHHs), Proliferating human hepatocytes (ProliHHs) and transplanted ProliHHs in FRG mice (ProliHHs in vivo), the data source is from GSE112866. 19 (B) Schematic of F8‐lentivirus vectors carrying a EF1a promoter, a codon optimized DNA encoding a B domain‐deleted (BDD) human FVIII protein, and a reporter GFP. (C) Schematic of FRGF8 mice line crossed from FRG mice and FVIII deficient haemophilia A mice. (D) The plasma FVIII protein activity was measured by aPTTs in wild‐type (WT) mice, FRG and FRGF8. Table S1. Primer sequences for qPCR, Relative to Methods  Click here for additional data file

Paper: PMC10212703
